Paper: PMC9038951
Source: Rummagene, which extracts columns of genes from supplementary tables. Genes are given as human symbols even where the study used another organism, and not in the table's order.

Column: main.nxml--Gene
Caption: there was a significant increase of amplification at chromosome 7q associated with sorafenib resistance [**Table 3**]  Association of amplification in chromosome 7 with the response to sorafenibABCB1AKAP9CDK6LMTK2STAG3PILRBMOSPD3SERPINE1PIK3CGPPP1R3METGRM8FLNCSMOCREB3L2TRIM24HNRNPA2B1JAZF1INHBAGLI3HECW1IGFBP1IGFBP3GRB10EGFRSBDSCLDN3ELNCLIP2HIP1STYXL1YWHAG
Genes (32): ABCB1, AKAP9, CDK6, CLDN3, CLIP2, CREB3L2, EGFR, ELN, FLNC, GLI3, GRB10, GRM8, HECW1, HIP1, HNRNPA2B1, IGFBP1, IGFBP3, INHBA, JAZF1, LMTK2, MET, MOSPD3, PIK3CG, PILRB, PPP1R3A, SBDS, SERPINE1, SMO, STAG3, STYXL1, TRIM24, YWHAG
